Paper: PMC12126714
Gene lists read by software from the paper's tables and supplementary files (Rummagene). Names were converted to human gene symbols, whatever the organism studied; row order is not kept.

Column: mmc2.docx-2-Gene
Genes (349): AARSD1, ABCG1, ACKR2, ACOT1, ACP7, ADAMTS4, ADM, ADM5, ADRB2, AIM2, ALAS1, ALOX12B, ALOXE3, ANKRD37, APOBEC3A, APOL1, APOL3, APOL6, AREG, ARG2, ARID5B, ARL4D, ASPHD2, ASPRV1, ATG9B, ATP2B2, ATP6V1C2, B3GNT3, BCAN, BCL10, BCL2L15, BCL3, BIRC3, BMAL2, BPIFC, BTBD19, BTG2, C15orf62, C1orf116, C1orf74, CBX4, CCDC69, CCK, CCL20, CCL22, CD177, CD274, CD55, CD7, CDH26, CDKN1A, CDSN, CFAP210, CFB, CH25H, CHI3L2, CHKB, CITED2, CLDN4, CLN8, CLU, CMPK2, COXFA4L3, CPA4, CRCT1, CRISPLD2, CRYM, CTSH, CYSRT1, DCUN1D3, DDX60, DDX60L, DEFB103B, DEFB4A, DNAI7, DST, DUSP6, DYNLT4, DYRK3, EDN2, EGR4, ELF3, EMB, EPHA2, EPOP, EPPK1, EREG, ERRFI1, ETS2, EZR, F3, FAM111B, FAM43A, FCHO1, FCHSD1, FOSB, FOSL1, FOSL2, FRMD4B, FRMPD1, FTCDNL1, FUT2, FXYD3, GADD45A, GAL3ST3, GBA1, GBP1, GBP5, GCH1, GCOM1, GJB4, GJC2, GLB1L3, GPR15LG, GPR85, GSDMA, HAL, HAS1, HBEGF, HCAR2, HCAR3, HELZ2, HEPHL1, HIC1, HMOX1, HOMER2, HPGD, HPSE, ICAM1, IDE, IER3, IFFO2, IFI44L, IFIH1, IFIT3, IL18RAP, IL20, IL22, IL36G, IL37, IL38, IL6, IRAK2, IRF1, ISG20, ITPKC, ITPRIP, JUNB, KCNMA1, KCTD11, KCTD4, KIF18A, KLF2, KLF3, KLF6, KLHDC7B, KPLCE, KPRP, KRT16, KRT23, LCE1B, LCE1C, LCE1D, LCE1E, LCE1F, LCE2A, LCE3D, LCE3E, LCE5A, LDLR, LENG9, LGALSL, LIPG, LIPK, LNX1, LYPD2, LYPD5, MAFF, MAP3K8, MCL1, MECOM, MLIP, MMP12, MPZL3, MROH6, MSMB, MX1, MXD1, MYO5C, NAMPT, NCOA7, NDEL1, NDUFA7, NEU2, NFE2, NFIL3, NFKBIA, NFKBIZ, NOCT, NOXA1, NPR1, NPR2, NR4A3, NRARP, NRL, NT5C3A, OASL, ODC1, OTUB2, PARP14, PCF11, PCSK6, PDP1, PFKFB3, PHACTR3, PHLDA2, PI3, PIGA, PIM3, PLAUR, PLCXD1, PLCXD2, PLK3, PMAIP1, PPIF, PPOX, PRDM1, PRR22, PRR36, PRSS22, PSAPL1, RAB11FIP1, RAET1L, RAP2B, RAPGEF4, RBBP6, RELT, RFX2, RGS20, RHOB, RNASE4, RNASE7, RND1, RND3, RNF122, RNF19A, RNF212, RNF222, RNF223, RNF225, RNF39, RRAD, RSAD2, RSPH6A, RUSC2, S100A7, S100A7A, S100A9, S100P, SAA2, SAMD9, SAMSN1, SBSN, SDR9C7, SECTM1, SERPINB13, SERPINB2, SERPINB4, SERPINE1, SERTAD1, SGMS2, SHROOM3, SIM2, SKIL, SLAMF7, SLC10A6, SLC16A3, SLC19A2, SLC20A1, SLC23A1, SLC25A25, SLC26A9, SLC34A1, SLC44A4, SLC45A4, SLC46A2, SLC5A1, SLC6A14, SLCO4A1, SLURP2, SMOX, SOCS3, SOWAHC, SP110, SPINK7, SPRR1A, SPRR1B, SPRR2A, SPRR2D, SPRR2F, SPRR4, SPSB3, SRF, STAT1, STEAP4, STK10, STS, STX11, SULF1, TAP1, TEX101, TFAP2E, TGFA, TGIF1, TGM1, THBD, THBS1, TIPARP, TMEM45B, TNFAIP2, TNFAIP3, TNFSF8, TOB1, TOB2, TPRG1, TRAF3IP3, TRANK1, TREX2, TSC22D1, TSPAN8, TXNRD1, UAP1, UBASH3B, UGCG, ULBP2, USP2, USP38, VGF, VMP1, VPS33B, WEE1, XBP1, XCR1, YOD1, ZC3H12A, ZFAND5, ZNF165, ZNF331, ZSWIM4
